Paper: PMC13589143 (part 2 of 2)
Source: Rummagene, which extracts columns of genes from supplementary tables. Genes are given as human symbols even where the study used another organism, and not in the table's order.

Column: mmc4.xlsx-Peak_-_Male_vs_Female-Gene_Name
Genes (19): LRRC19, BARX1, DCTN3, NEDD4L, WDR41, INIP, ERCC8, ACOT12, SMC2, STARD4, CARTPT, CHRNA6, HDHD2, FGG, SRP19, TMOD1, AK6, ISL1, CDO1

Column: mmc4.xlsx-Peak_-_Male_vs_Female_in_None-Gene_Name
Genes (30): CENPK, ARHGEF39, BARX1, TARS1, HDHD2, STARD4, DHFR, ACMSD, WDR36, BRIX1, SRP19, PLAA, ERCC8, TOMM5, CFC1, ISL1, CDO1, NEDD4L, MTAP, DCTN3, RLN3, INIP, SMC2, AK6, SRFBP1, GBE1, LIX1, TMOD1, APTX, PPWD1

Column: mmc4.xlsx-Peak_-_Male_vs_Female_in_EM-Gene_Name
Genes (27): ALDH1A1, STARD4, FABP4, DTWD2, GRAMD2B, ATP8B1, AGTR1, ISL1, TOMM5, THRSP, GCGR, DPYS, LRRC19, CDO1, TPGS2, DDX4, TMOD1, DCTN3, ACVR1C, HDHD2, INIP, NEDD4L, GLRX, PLIN1, AK6, KRT17, G0S2

Column: mmc4.xlsx-Peak_-_Male_vs_Female_in_NE-Gene_Name
Genes (34): NEDD4L, OCEL1, GRAMD2B, HDHD2, ANKDD1B, LRRC19, ATP8B1, MTAP, ARB2A, BARX1, CDO1, TMOD1, PRTG, FGG, CHRNA6, C12orf57, BRINP3, ERCC8, NR0B1, WDR41, LYRM7, SKIDA1, PIK3C3, IDUA, TRPM3, MIXL1, MUSK, CFC1, INIP, CER1, FOCAD, RFK, TMEM151B, PDCD1LG2

Column: mmc4.xlsx-Peak_-_None_vs_EM_in_Males-Gene_Name
Genes (468): SDSL, SLC25A1, CCL26, RALY, PSAT1, POU3F4, GSDME, ABCD2, ADRA2A, DPP4, ITGB3BP, RD3, CAPN9, SLC5A11, FEN1, CAPN8, HBA1, GRM8, MMP1, SLC17A5, NRG4, CA13, CAB39L, ITGBL1, TAFA4, FGFBP1, IL22, LIG1, MMP10, DRC3, MINAR1, HAPLN1, CHRDL2, SLC25A48, MMP9, SPIC, GLRB, DNA2, IGLL1, KIF18B, C4orf17, NPY5R, OSGIN1, TEKT2, CENPP, MCPH1, NTS, BPIFB3, PCK1, KLKB1, COL9A1, LRRC52, BDH2, P2RY6, IL21R, SFR1, TGM4, FAM162B, MME, MYBPC1, SPATA4, PRAP1, C1QTNF8, GDF15, SCN3B, SAT1, GRIN2B, TRIM36, CXCR5, TRAIP, MIMS2, TMC1, NICOL1, KLHDC7A, MC5R, TASL, MAP3K7CL, ARHGAP36, PMEL, CPA5, CYBRD1, CD72, SLC2A5, CKS2, FOXL2, PCDH8, BUB1B, KHK, DAO, TINAG, ST6GALNAC1, FBXO8, ALDH2, C1QC, PISD, SOCS3, RLN3, CYP2C18, ACADL, FOXJ1, CHGA, SLC13A1, ITIH2, CTLA4, POU2AF1, SLC1A7, MYL10, FMO3, GPR15, KCNK5, ALDOB, C1QB, MAOB, HHIP, HEY2, SLC16A3, GAS2L3, HSD17B13, LRRC58, CBR3, ENTPD5, ARHGEF39, IL17F, HK2, RAD52, DDC, GUCA2B, SH3BP2, PKP2, SNAP23, TOP2A, PROKR1, RGCC, NOS2, RTN4R, CENPF, SLC16A14, SOCS1, PEPD, SLC7A9, CENPA, CDC6, CALB1, KCNJ5, PRC1, BST1, NPY4R, CARNS1, FAXC, LRRC19, SRL, TAC1, APOB, ABCB1, TENM1, HEXA, IL21, IGFBP1, CSF3R, WNT5B, HSD3B7, TECRL, LEAP2, TIMD4, ARHGAP19, CADM2, F13A1, NDC80, RAB38, CENPL, NR0B1, DIO1, MID1, CXCL14, BLM, IL17RD, TSPO2, SLC24A2, ASCL2, MAB21L4, SOAT1, LIPG, HADH, CENPM, HPGDS, CCNB3, IL17A, ADGRG7, TENT5D, PKP1, DUSP4, RAX, LHCGR, CHIA, RHOV, KIF20A, PRKG2, RASGRF2, ETV4, CD14, KCNA3, TMEM86A, GPX2, PBK, F7, FOXM1, FABP6, TUBA3E, LRAT, HOXB1, CKAP2, PLA2G5, CYP24A1, HDC, NOX4, STRA6, DDTL, ASIC5, TIFA, SLC15A1, FANCA, KCTD8, FABP2, ABAT, APOC3, SCUBE1, LRP8, IL12B, ATP6V0D2, TM4SF4, S100A12, ESM1, ANPEP, CCK, CLEC5A, BLVRA, JCHAIN, CDR2, TNFSF8, REEP6, KPNA2, CXCL13, ETNPPL, BUB1, TRIP13, TNFRSF13B, GRAMD2B, IAPP, EMB, PPP1R1A, MELTF, C8B, SLC6A4, CIDEA, GDPD1, GJB2, ATP8B1, CYP4F11, BCO1, SYT13, BAMBI, SIAH3, RNPEP, CAT, SUCNR1, RDH10, HSD17B3, CYP11A1, NPM3, ANXA13, SULT1C3, NMS, PADI3, ASS1, CCL20, GNPDA1, FGG, SLC1A1, SLC3A1, KLHL38, AGMAT, SCARB1, CIDEC, FSTL4, MLKL, FETUB, SDR16C5, MALRD1, SMIM5, MYLK2, RAB39A, ENTPD3, RRM2, ACER1, HSD17B4, SLC6A14, FSHR, SGO1, PIGR, ACOT12, IL10, SLC6A13, AGMO, SLC27A2, GK2, CCNA2, C6, RAD51, SLC4A4, SCD, CYP4V2, NOX5, BARD1, PJVK, MZB1, EPHB3, TCP11, SP8, CYB5A, FTCD, RGS19, IL4I1, CYP3A5, FANCI, ACKR4, SLC19A3, P2RX5, ACSL1, DPEP1, DAB1, SCCPDH, GYS2, DAW1, BCAS1, NTMT2, SPP2, MATN2, RSAD2, ANKLE1, GPT2, DNM1, SLC7A11, F10, BRCA1, TCF7, WNT2B, HINT3, CDC45, FABP5, SCRT2, CPE, NCAPH, SEMA5A, SGPL1, SPP1, STX11, APOBEC2, PRXL2A, ANO5, FBP1, UNC5D, PIF1, HPGD, HESX1, TTR, SCP2, RORB, BCHE, CYB5R2, CBLN1, FAXDC2, PAX5, ZPBP, USP2, CHAC1, GSTT1, TRPM3, SLC2A2, SLC16A9, POU6F2, RSPO4, TMIGD1, GSG1L2, EDN3, NEUROD6, TBR1, C15orf62, CCBE1, IRF5, CNP, PPY, KIF2C, GLUL, S100B, KIF4B, MAD2L1BP, NMRK2, TLCD4, ADH1C, AGR3, SLC5A1, G6PC1, TPX2, CRLF1, EDA2R, SLC35F2, ACOD1, AMN, SALL3, BIRC5, GPR142, PLK1, ST6GALNAC5, SFRP1, CYP2D6, LPL, CDA, NRAP, ABCG8, MYOM2, SORD, B4GALNT4, TMC2, BEND4, SCN5A, TMEM37, OSBPL1A, FAH, SCT, CENPO, P2RX1, CYP3A4, TNFRSF8, ADAMTS15, BMP3, RASL11A, RPS27L, DMRTA2, SLC9A2, ACAA1, MYB, UBE2U, TMPPE, PHOSPHO1, ALDH1A1, NEK2, BDKRB2, CDCA3, FGB, RRM1, TP53I3, FANCF, ADRA1D, IRX6, CCL4, PKIB, MYOM1, PDE1B, GDF9, GBE1, DEPDC1, SDR42E2, STX3, CHTF8, LCT, WWP1, RPE65, FGF16

Column: mmc4.xlsx-Peak_-_None_vs_EM_in_Females-Gene_Name
Genes (707): LGI1, KCNMB4, HSD3B7, F7, ARHGAP36, SLC27A6, AGMAT, CTNNA3, CYBRD1, PLS1, RRM2, LCP1, MANEAL, SLC15A1, ARL4C, FOXM1, GCSH, ALX4, HK2, ABCD2, SGPL1, CCNB1, SULT1C3, P2RY6, MCPH1, FLRT3, RNASE6, ASS1, PHLDA2, TMEM175, HNF4A, FEN1, SEMA5A, MCM3, CAPN14, SDSL, HMGB2, BAIAP2, SCRT2, NEUROD6, CRAT, C1QC, CSF3R, PER2, RBKS, DNM1, PER3, BCHE, BLM, UHRF1, TINAG, SLC4A4, CABP1, GLRX, SLC1A6, SMIM18, THEMIS2, VEGFD, VDR, KRT222, EGR2, BRCA1, SLC19A3, KCTD8, RAB40B, SERPINB5, SORD, MAOB, NOX4, GRIP1, LIPG, CYB5A, SFXN1, CITED4, ALDH2, ACTBL2, FGF9, SLC24A2, STRA6, ALDOB, IDH1, SHH, SLC46A3, CYBB, VWC2L, ENTPD5, POLA2, VSTM2L, MTTP, KCNC4, MYOM1, RASL11A, C11orf52, FOXD2, C6, SLC46A1, AAMDC, SH3BP2, S100B, FBXO25, BMX, NRG1, FAH, PDZK1IP1, ALDH1A1, TMEM45A, PRC1, LRRC19, JCHAIN, TIMD4, CYSTM1, HBA1, NUDT1, CHRDL2, KHK, ADGRG7, KIF18A, APOC3, SPATA4, NRG4, DDTL, SEC14L3, RBP2, ARHGAP11B, PLK1, AICDA, OSGIN1, RLN3, MLNR, GSTM2, MYBL2, CCK, P2RX1, TNMD, GIP, CA9, SLC3A1, PLIN4, KCND3, C8B, ZP4, FGFBP1, TMEM144, BIRC5, GTSE1, CLIC5, NTMT2, NR0B1, SLC6A12, SH3BGR, SLAMF8, AHCYL2, SLC25A34, MYB, PLK3, CIDEA, TMEM65, CAPN9, EOMES, GRM1, DEPDC1, PROKR1, ITIH2, TRAIP, SOCS3, SOCS1, PPARA, FBP1, IQCM, PDCD1, MID1, SLC2A5, VCAM1, FOXL2, CENPM, DPYD, BDH2, HPGD, SPTSSB, NPY5R, KIF20A, DCXR, CENPU, PDE1B, IFFO2, SCD, RPE65, PRKG2, GPR85, KLF15, GC, CLCN5, TOP2A, MYLK2, IL17A, FASN, SCCPDH, SLC2A2, CACNA1B, FABP7, PBK, LCT, GYS2, SLC16A9, SLC9A2, AXDND1, PLIN2, GDF15, VIP, ANGPT1, SPP1, SLC67A1, FABP1, TASL, HHIP, INHBB, TMIGD1, ACER1, SCT, MTFR2, SPC25, C1QB, RARRES1, F13A1, ACKR4, TFCP2, HS3ST4, PECR, PGR, BAMBI, TENM3, GSTT1, TMC2, CHST6, BMP3, CCL4, ABAT, DMC1, ASIC5, ACAA1, IL2RA, CENPA, CENPF, CLSPN, HADH, MELTF, IGFBP1, TYMS, HSD17B4, STX3, PCK1, TRIP13, CLCA2, SGO1, WNT5B, ENTPD3, S100A12, CYB5R2, PDE6H, NGEF, P2RX2, CDC20, ACLY, GPR160, DIO1, SDR16C5, NUSAP1, KRT40, FRMPD2, CARD10, UPP1, GK2, ZDHHC9, NCAPH, CKS1B, CLEC3B, AOAH, TMEM61, TM4SF4, C20orf173, IL17F, SLC38A8, SMC2, SLC7A11, BST1, F2, C1R, IL4I1, KIF2C, RIF1, PRAP1, BPIFB3, PTTG2, CXCR5, RFC3, NOS2, PPY, THY1, LRAT, STMP1, MELK, CHLSN, ARL11, SCN3B, TIFA, MPP1, SMC4, TUBA3E, C1QL2, SLC5A1, UCN3, NR1I3, LRRC58, IL12B, TBX20, SLC34A2, RTN4R, CPEB1, ARID5A, MEF2B, SH2D1A, GPX2, PIGR, SH2D4A, HEXA, KLHDC7A, CXCL13, MAP3K7CL, NDC80, DAW1, CALB2, SPP2, RALGPS1, MALRD1, PTPRR, MARVELD3, GRAMD2B, ACOD1, POU6F2, FTCD, RGCC, TCP11, EDN2, KCNJ4, FANCB, CPE, ABCG8, ADRA2A, TCF7, KLHL38, CXCL14, CDKN3, MMP9, MAT1A, CD274, ABCB1, RSPO4, SUCNR1, NCAPD2, ETNPPL, CCNE2, CA10, CCNA2, CNP, SLC11A1, SLC1A1, FABP6, PLA2G12B, SLC27A2, GRIA4, LPGAT1, RRM1, TRH, LMNB1, CBR3, USP2, GLYCTK, C1S, GHRL, RNPEP, G6PC1, RHOG, ATP6V0D2, EDA2R, ABCC3, CYP24A1, HINT3, TMEM37, HBE1, CRIP1, SLC6A4, ADH1C, SOAT1, C1QTNF8, CYP3A5, NRAP, AGR3, OSBPL1A, FANCI, GUCA2B, KIF11, KIF4B, PAX5, BTN3A3, PXDC1, ANO5, RBP1, PI15, NQO1, TNFRSF13C, TMEM252, CCNB3, FRMD1, FGF16, TMEM35B, GHRH, RPS27L, REEP6, COL9A2, B4GALNT4, RBP4, MTHFD2, RALY, CDC25A, KCNA6, GSDME, RORB, CKMT1B, TRIM36, XKRX, CADM2, TUBAL3, SLC7A5, LMNB2, DDC, MINAR1, GPT2, CYP4F11, ID3, FADS2, P2RY4, LPL, PLCD4, IL21, CENPW, SALL3, LIN28B, CRLF1, SLC35F2, DPF3, ACMSD, GAS2L3, RASGRF2, GJB2, MAD2L1BP, NUF2, TICRR, CEBPB, SLC7A9, CDC45, CDA, GLUL, SIRPA, MC5R, MAD2L1, SMPD3, DGAT2, MME, MAB21L4, HDC, DESI1, GABRB3, ETV4, HEY2, PIMREG, GDPD1, TFEC, TPX2, FOXJ1, MMP7, PHOSPHO1, MGST2, CCL26, ANKLE1, HAUS1, ACOT11, MYOM2, RHOV, FABP5, NR3C2, SLC51A, CADM3, PEPD, DIAPH3, AGMO, MIS12, SLC25A1, CYP11A1, GPR15, IL17RD, ID4, ADGRD2, CYP4V2, RSAD2, SSRP1, HAPLN1, CDCA2, IRF5, CALB1, DPEP1, ETV5, KCNA3, CIP2A, ABHD3, KCNJ5, NHLH2, CAPN8, CENPN, SLC1A7, FAM185A, CHGA, SPIC, GCK, CTLA4, RGS19, MYBPC1, ACSL1, SCARB1, ANPEP, KPNA2, GDF9, ITGBL1, POU3F4, TBC1D24, WWP1, AGT, PKP1, CYP3A4, SLBP, PTAFR, HSD17B13, P2RX5, CD79B, ATP8B1, SELENOI, GDPD2, TMEM82, DAO, FSTL4, DUSP4, SLC13A1, PATL2, CCL20, LIG1, FABP2, CDCA3, BARD1, NPTN, AMN, CLDN1, ANKS4B, KIF18B, FBXO8, KIF23, C4orf17, KLKB1, PJVK, WDHD1, STAT1, BCAS1, SYT2, GRM7, MCM6, MT4, CHIA, RTP2, P4HA3, CEPT1, FGB, KRT24, CDC6, MEST, SLC5A11, LEAP2, ACKR2, EFHC2, TMEM86A, SSTR5, C15orf62, TLCD4, CISD3, LY6E, GRM8, BEND4, P2RY12, SLC6A13, ESM1, TMEM125, SLC22A15, APOB, NUCLEOLIN, SLC25A16, CDCA7L, PPP1R1A, ACSBG2, SAT1, INCENP, ACOT12, BUB1, C7, SRD5A2, GABRB2, DRC3, HELLS, STX11, TRPM8, COL9A1, ALDH3A2, OSR2, SCN5A, IAPP, PKP2, DAB1, ALAS1, HGF, KNSTRN, RD3, CYP2C18, TERF1, PIF1, DOK6, GPAT3, SMOC1, RAD52, DNAJC9, CKS2, MYRFL, NMRK2, IGLL1, NPM3, SLC25A48, ACE, DPP4, BATF3, CKAP2, DDX4, CENPL, IL10, SLC17A5, ALDH1A2, HESX1, CDR2, ADAMTS15, CAB39L, WNT7B, PSAT1, DEPDC1B, FAM8A1, KRT17, BCAT1, BUB1B, SPINK5, KY, SP8, CYP2D6, ARHGAP19, ENPP1, SMPDL3B, LRP8, ARHGEF39, TBR1, CHDH, SMIM5, CENPO, KRT13, FAXDC2, NEK2, TNFSF8, MAP3K15, FETUB, KCNJ16, CCR8, EDF1, MYL10, CDK1, FAXC, ECT2, ALPK3, UBE2U, CENPK, CENPI, CAT, IL21R, CPA5, GDPD4, PADI3, DNA2, NASP, PGRMC1, CENPH, HSD17B3, TAC1, BCO1, NAPEPLD, IGF2BP3, SLC16A3, ROS1

Column: mmc4.xlsx-Peak_-_None_vs_NE_in_Males-Gene_Name
Genes (351): IL21, APOA1, GHRL, ANPEP, RAX, IL17RD, CENPO, CLTRN, HGF, CLSPN, CCK, ETNPPL, SLC25A1, CIDEC, HS3ST4, ITIH2, GPX2, BDKRB2, MYOM2, C21orf58, TMEM37, LIPG, FABP5, DUSP4, SAT1, CAPN8, CRLF1, BLVRA, SMPDL3B, MATN2, C15orf62, KRT17, KLKB1, CYP2D6, HDC, ST6GAL2, GUCA2B, ENTPD3, HK2, TMIGD1, CYP24A1, LECT2, RTN4R, JCHAIN, GIP, MEF2B, AGMAT, HAPLN1, MYOM1, TAC1, TRPM3, DEPDC1, BMP3, SLC27A2, PIGR, SLC2A2, DDC, DAO, HHIP, FGF16, TMEM35B, HSD3B7, NEK2, MLKL, PRC1, GRM8, MC5R, TIMD4, MMP9, TRIM36, FGB, SLC16A9, RAB39A, NMS, CCL4, MYL10, GDF15, PEPD, CYP2C18, MALRD1, IL12B, RD3, MAOB, MAB21L4, CHAC1, MYBPC1, PLK1, CENPA, LRRC58, ALDH2, TMC1, GRIP1, POU6F2, AGR3, MAD2L1BP, GPR15, CA13, NEUROD6, IL10, AGMO, BAMBI, ADRA2A, SCARB1, ACOT12, SLC2A5, NR0B1, CCNB3, DCXR, MZB1, IGLL1, ASIC5, TLCD4, NRG4, APOB, RLN3, ALDH1A1, PRKG2, BCO1, ABAT, TTR, CCNA2, SLC5A11, ST6GALNAC3, HPGD, LY6E, EPB42, TP53I3, KMO, CCL20, NOX5, RSAD2, LCT, IL4I1, RGCC, NOS2, CHRDL2, ASS1, CYB5R2, ETV4, CAPN9, P2RX1, SLC6A4, PKIB, SH3BGR, OTP, CRLF2, KIF4B, SPP1, G6PC1, NMRK2, F10, WNT2B, CAT, SCT, FANCA, FETUB, CRYGS, LRP8, PKP1, HSD17B4, F7, KCTD8, KHK, SLC5A1, SEMA5A, FOXD2, RNPEP, SIAH3, IAPP, SPATA4, TESMIN, SLC1A1, RASGRF2, ANO5, HBA1, ARHGAP19, TIFA, KCNA3, LRAT, MME, SDSL, FOXL2, S100B, TFF3, RORB, CYP4F11, FGFBP1, TM4SF4, SGO1, RPE65, DAW1, SLC13A2, ACOD1, TAFA4, CYP4V2, COL9A1, SORD, SP8, PRAP1, DNM1, SDR16C5, ATP6V0D2, CDA, EMB, PROKR1, TNFRSF8, DPP4, KIF20A, RPS27L, PPY, HTR1E, DPEP1, GLUL, CCL26, ALDOB, SLC27A6, NPM3, KCNJ5, IGFBP1, FRMD5, LRRC52, RHAG, TGM4, PLA2G5, SCD, SLC24A2, CPE, ARHGEF39, APOC3, HESX1, CCNA1, WNT5B, PPP1R1A, C7, PDE1B, CNP, SLC3A1, TMEM86A, CSF3R, RSPO4, GAS2L3, NPY4R, BARD1, CYP11A1, HSD17B13, CXCL13, ACER1, DRC3, PCK1, IL17F, SGPL1, FGG, SCRT2, SLC13A1, CENPF, TOP2A, SPP2, BUB1, FBP1, ADAMTS15, SCN3B, C1QB, EDN3, CYP3A5, SCCPDH, AGT, HEXA, FEN1, USP2, SFR1, PHOSPHO1, SLC35F2, NQO1, FSTL4, SMIM5, SLC1A7, FAH, HADH, FABP2, GRAMD2B, ACAA1, S100A12, DIO1, ASCL2, TBR1, OPRL1, GDF9, TRAIP, SLC6A13, FTCD, STX11, LEAP2, GRP, GJB2, NRG1, C4orf17, KRT14, CYBRD1, SOCS1, CTLA4, SLC7A11, RALY, CPA5, SLC17A5, MAP3K7CL, CBLN1, RRM2, MYLK2, BPIFB3, PCDH8, GSDME, LYZ, C6, SLC7A9, C1QC, CALB1, MID1, HBE1, LPL, TCP11, TMPPE, ABCG8, MINAR1, SRL, AMN, TNFSF8, RHOV, NDC80, STX3, C1QTNF8, TMC2, ESM1, CHIA, LUZP2, VIP, SULT1C3, BCHE, ABCC3, MAL, SLC15A2, ADH1C, TUBAL3, MAT1A, NRAP, HSD17B3, GPR142, SCN5A, PAX5, CDC6, PLCD4, CA4

Column: mmc4.xlsx-Peak_-_None_vs_NE_in_Females-Gene_Name
Genes (564): OSBPL1A, DUSP4, SCRT2, PBK, HSPD1, IGLL1, ACER1, CENPA, TOP2A, CITED4, PRKG2, CKAP2, HSD17B13, GRIK1, FANCL, EGR2, DEPDC1, PPY, P2RY6, ANKLE1, ADRA2A, ACTBL2, HEXA, C15orf62, RHOG, ITIH2, IL17A, THEMIS2, SLC39A11, RD3, SLC22A15, BUB1B, MELK, AMN, UPP1, ROPN1L, GNG11, TINAG, CER1, MLKL, BDKRB2, HMGB3, APPL1, PER2, APOB, CYP4V2, CYB5R2, KIF2C, BMP3, PATL2, GABRB2, TUBB, IFFO2, CYP26B1, ALDOB, PCDH8, BAMBI, CCNB1, RORB, KCNA6, RPL22, ALDH1A1, BST1, ATP5F1E, CDC20, GPX2, CCNB3, S100B, TPX2, FMR1NB, KHK, MALRD1, ESM1, MAB21L4, KLKB1, GYS2, GALNT13, TMEM86A, FGF16, FETUB, TMIGD1, CAPN8, GC, PCK1, ENPP1, CENPL, SEC14L3, NFASC, FADS2, CCL20, GSTT1, FABP7, SLC25A1, SLC6A4, ARHGEF39, FFAR4, CCL26, GINS1, LSM7, CYP3A4, CADM2, CAT, TFCP2, SPP1, CHST6, NPM1, NDC80, IGFBP1, CEP112, TCHP, CKS1B, PGRMC1, DAB1, C4orf17, SGO1, DPP4, HK2, CENPF, STX11, RGCC, KIF4B, FGB, BRCA1, BARD1, HDC, CIDEA, SAT1, ALYREF, P4HA3, HGF, F7, MAT1A, SLC1A1, CCNA2, RPL23, GDF15, ETNPPL, SLC5A11, DPEP1, TPM4, CDHR1, LIPG, NOS2, ABCG8, ARHGAP19, KIF11, TBR1, SLC7A5, CCL4, LGI1, PHLDA2, PDCD1, B4GALNT4, P2RX2, HADH, IL17F, SMC2, ASIC5, ACSL1, MYOM1, MRTO4, PPARA, DNA2, ACAA1, ETV4, CD226, PXDC1, ACMSD, SOCS1, BPIFB3, TRIM36, LRRC75B, DNM1, PROKR1, CLCA2, IL10, EMB, UCN3, SMC4, CDC37, GHRL, LMBRD1, ODF2, KNSTRN, SDR16C5, DDTL, CCK, GAS2L3, RALY, GPR158, NCAPG, SLC10A2, IL21, LIPI, PNN, SCN5A, GLUL, F13A1, AAMDC, MC5R, LY6E, ETV5, SLC46A3, COLQ, NGEF, TMEM37, HNF4A, DCXR, NMRK2, SOX9, C6, ABCC8, SDSL, CENPW, C1R, RALGPS1, WDHD1, ADGRG7, GRIP1, PLA2G6, CAPN9, PTTG2, STAT1, IL17RD, TICRR, PER3, RRM2, F2RL1, ID4, UHRF1, CDC6, SORD, CYP11A1, SOAT1, CENPH, ANO5, INCENP, HSD17B3, C11orf52, NAAA, MYL10, FOXL2, CHIA, IL21R, C8B, RNF157, TMC2, SLC17A5, SUCNR1, FGFBP1, CDKN3, DDC, MYB, KCNJ5, SLC35F5, MPL, ASS1, LMNB1, ALAS1, MAOB, TMEM175, VWC2L, CYP4F11, LUZP2, CDA, AGR3, CBR3, MRPL33, PLCD4, HINT3, ABHD3, PTMA, IGF2BP3, IQCM, ATP8B1, TMEM65, SH3BP2, ABAT, MME, CCR8, PKP2, RIF1, PMP22, REEP6, MIS12, NASP, ECT2, CLSPN, TUBA3E, GAL, MEF2B, IL12B, HCLS1, MMP7, KIF20A, LY86, NRG4, DOK6, RFC3, SCN3A, HSD3B7, ALDH2, CNP, COL9A1, RAD52, NUSAP1, TMPPE, SLC16A8, EPHB3, NUDT1, HMGB2, CDC14A, SMIM5, CYBB, RBKS, ACOD1, BUB1, SLC1A7, SLC13A1, PKIB, TMEM35B, CYP3A5, KIF18A, KMO, GRAMD2B, LRRC71, NCAPD2, MFAP1, LCT, NRG1, NTMT2, SLC11A1, MYOM2, CAB39L, MCM5, MAD2L1, ARL14, SLC27A2, KCNJ4, GRM8, LRP8, SMPDL3B, SCARB1, KLHL38, STX19, SLC2A2, TRIP13, RTN4R, SP8, HHIP, TMEM144, TERF1, ZP4, SLC67A1, PRAP1, HELLS, KLHDC7A, WWP1, GCK, BCO1, FAXC, NPM3, TLCD4, CDC25A, POU6F2, CRYBA1, CYP2C18, RNPEP, TM4SF4, NUCLEOLIN, USP2, DRC3, FANCD2OS, GABRR3, SULT1C3, NUF2, LRRC58, HSD17B4, TNFSF8, GTSE1, TRPC7, PGR, SHH, GPT2, FOXM1, DIO1, LRAT, CSF3R, SLITRK4, SPINK5, BAIAP2, DNAJC12, HYPK, HEXB, CDK2, PEPD, PIF1, DAO, MATN2, SCN2A, SCT, CALB1, MARVELD3, ROS1, RRM1, KCND3, NRAP, SLC3A1, AATF, TTC39B, SCD, LPL, RBP4, IL2RA, RAMP3, PHOSPHO1, JCHAIN, HPGD, CHTF8, CPE, SGPL1, CHRNA6, BEND4, EOMES, BIRC5, CENPI, GABRB3, TMEM252, GABBR2, P2RX1, C7, AGMAT, DAW1, MYBPC1, TMEM61, SLC2A5, EDN2, BATF3, RASL11A, SPATA4, LMNB2, LRRC19, RASGRF2, FAM185A, CYP2D6, NPY2R, ACE, ENTPD3, MCM3, LIG1, CFAP90, SLC35F2, SOCS3, TIFA, ABCC3, TFRC, CENPO, DNAJC9, GUCA2B, SPC25, AOAH, EREG, FEN1, CDC45, C1QC, BLVRA, SLC25A16, CYSTM1, PLK1, CRAT, NEK2, AQP12A, TAFA4, SLC15A1, MCPH1, SLC16A9, OPRL1, KLF15, CTNNA3, PLCXD3, FANCB, SALL3, ADAMTS15, RGS19, NRSN1, BMX, CYBRD1, CDCA3, KPNA2, FTCD, PLIN2, KCNA3, HESX1, KIF23, VIP, MMP9, FSTL4, MIMS2, FABP1, ACOT12, MRPL20, IRF5, MINAR1, S100A12, KCNMB4, CTLA4, ARID5A, TMEM45A, IL4I1, CENPT, DGAT2, RNASE6, SLC5A7, SNRPF, PTAFR, STX3, AGMO, MYBL2, TYMS, KIF18B, CKS2, UTP3, DIAPH3, MAP3K7CL, SLBP, ANPEP, G6PC1, BLM, NCAPH, C1QBP, GSDME, ADH1C, MTHFD2, UBE2U, TMSB15B, CPA5, IAPP, BCHE, MANEAL, AXDND1, BRINP3, FABP2, FANCI, LMX1B, TGM2, PJVK, FNIP2, SSRP1, FAM8A1, SLC7A9, SEMA5A, TRAIP, PRC1, C1QB, FBP1, FRMPD2, NPY5R, LEAP2, CA10, CHRDL2, NOX4, POLA2, KCNJ16, SURF6
